Source: Rummagene, which extracts columns of genes from supplementary tables. Genes are given as human symbols even where the study used another organism, and not in the table's order.

Genes (65): FGFR2 NTRK3 EZH1 CDKN2A RIT1 HRAS PTPN11 PIK3CA KDM6A RAF1 ATM RET FOXL2 RB1 MDM2 TGFBR2 DNAJB1 MET EGFR BRCA2 ZNF148 ERBB2 NF1 BTK PDGFRA CDH1 B2M MLH1 ARAF ERBB3 BRCA1 TP53 PTEN TSC1 PIK3CB ESR1 HNF1A APC AR NTRK2 CTNNB1 MTOR KIT SMAD4 MAP2K2 FBXW7 ARID1A FGFR1 NTRK1 MSH2 MSH6 GNA11 GATA3 STK11 SPOP VHL BRAF FLT3 FGFR3 PBRM1 RHOA CCNE1 NOTCH1 AKT1 MYCN
Column: 12967_2022_3421_MOESM5_ESM.xlsx-baseline_plasma_SNVs-Gene
Caption: distinct sequencing assays. Third, since the NGS panel applied in this study only included 1**5**  Additional file 5. Original sequencing data including IHC type of all patients, SNVs, CNVs, and ctDNA fraction and bTMB of baseline plasma, SNVs and CNVs of plasma samples used for disease monitoring, and SNVs and CNVs of tissue samples. IHC, immunohistochemistry; SNVs, single nucleotide variations; CNVs, copy number variations; bTMB, blood-based tumor mutation burden

Genes (32): PTEN RB1 SMAD4 BRCA1 FBXW7 ATM GNAS CDK6 PDGFRA APC FGFR1 CD274 KIT CDKN2A FGFR2 PDCD1LG2 CCND1 PIK3CB SMO RAF1 PIK3CA BRAF JAK2 EGFR ERBB2 CRKL MDM2 CDH1 DDR2 ESR1 MET NTRK1
Column: 12967_2022_3421_MOESM5_ESM.xlsx-baseline_plasma_CNVs-Gene

Genes (23): CRKL ERBB2 NTRK3 CDKN2A GATA3 CCNE1 PBRM1 ARID1A MSH2 TP53 AKT1 EGFR MTOR NTRK2 TGFBR2 STK11 CDH1 ESR1 ATM PTEN PDGFRA GNA11 PIK3CA
Column: 12967_2022_3421_MOESM5_ESM.xlsx-Disease_monitoring_SNVs-Gene

Genes (18): MDM2 GNAS SMAD4 BRAF PIK3CA DDR2 CCND2 ATM FGFR1 NTRK1 EGFR ERBB2 PIK3CB CDH1 CDKN2A RB1 CCND1 PTEN
Column: 12967_2022_3421_MOESM5_ESM.xlsx-Disease_monitoring_CNVs-Gene

Genes (16): ERBB2 POLD1 ATM RAF1 GATA3 GNA11 TP53 PIK3CA FBXW7 APC ARID1A BRCA2 CDK4 GNAS KIT AKT1
Column: 12967_2022_3421_MOESM5_ESM.xlsx-Tissue_SNVs-Gene

Genes (7): CDK6 FGFR1 CDH1 MDM2 EGFR PIK3CA ERBB2
Column: 12967_2022_3421_MOESM5_ESM.xlsx-Tissue_CNVs-Gene

Paper: PMC9101837
